Paper: PMC4512589
Gene lists read by software from the paper's tables and supplementary files (Rummagene). Names were converted to human gene symbols, whatever the organism studied; row order is not kept.

Column: ECAM2015-631329.nxml--P450_isozyme
Genes (7): CYP2D6 CYP2C19 CYP2C9 CYP2C8 CYP2A6 CYP1A2 CYP3A4
